Paper: PMC4791762
Source: Rummagene, which extracts columns of genes from supplementary tables. Genes are given as human symbols even where the study used another organism, and not in the table's order.

Column: 12985_2016_Article_498.nxml--Cytokines
Caption: assays for tumor necrosis factor α (TNF-α), interleukin 6 (IL-6), interleukin 8 (IL-8), interleukin **1**  Primers and conditions for real-time RT-PCRTNF-αMCP-1IL-6IFN-βIFNL1IL-10TGF-βIL-8GAPDH
Genes (5): IL6, CCL2, IFNL1, IL10, GAPDH
